Gene lists read by software from the paper's tables and supplementary files (Rummagene). Names were converted to human gene symbols, whatever the organism studied; row order is not kept.

Genes (959): ABCC1, ABCF1, ABCF3, ABCG1, ABRACL, ABT1, ADAM19, ADGRE5, ADIPOR1, ADK, ADPRS, ADRM1, AGO2, AHNAK, AHR, AKAP13, AKAP17A, AKIRIN1, ALDOA, ALG13, ALOX5AP, ANK3, ANKRD12, ANKRD28, ANP32B, ANXA1, ANXA2, ANXA7, AP3M2, APP, APRT, AQP3, ARF1, ARHGAP15, ARHGDIA, ARHGDIB, ARID4B, ARID5A, ARID5B, ARL4A, ARL4C, ARRDC2, ATF4, ATG2A, ATG3, ATP1A1, ATP2B1, ATP6V0C, B9D2, BACH2, BAZ1A, BCAS2, BCL2A1, BCL7B, BCL9L, BCLAF1, BEX2, BIK, BIRC3, BLOC1S2, BNIP2, BORCS5, BRMS1, BTF3, BTF3L4, BTG1, BUD23, BUD31, C16orf54, C19orf53, C1QBP, C9orf78, CA5B, CALM1, CALM2, CAMK1D, CAMK4, CAMLG, CAPG, CAPZA1, CAST, CCAR2, CCDC12, CCDC174, CCDC57, CCDC59, CCDC93, CCNI, CCNL1, CCR4, CCR6, CCR7, CD28, CD37, CD4, CD40LG, CD44, CD5, CD52, CD55, CD58, CD6, CD69, CD82, CD99, CDC14A, CDC42, CDC42SE2, CDK16, CDK17, CDK5RAP1, CDKN1A, CDKN1B, CDS2, CEBPG, CEBPZ, CERK, CFAP36, CGRRF1, CHCHD2, CHD1, CHMP1B, CHMP2B, CHRAC1, CIB1, CIRBP, CISD2, CITED2, CKAP4, CLDND1, CLTB, CLU, CMC2, CMPK1, CMTM3, CMTM6, CMTM8, CNBP, CNIH1, CNN2, CNOT6L, CNOT8, COPS2, COPS3, CORO1B, CORO7, COTL1, COX19, COX4I1, COX7C, CREM, CRIP1, CRIP2, CRTAP, CRY2, CRYBG1, CSDE1, CSNK1D, CSRNP1, CTSB, CTSL, CTU2, CWC15, CWC25, CXCL16, CXCR3, CXCR4, CYB561, CYLD, CYSLTR1, CYSTM1, CYTH1, DAZAP1, DBF4, DCP1A, DDIT4, DDX21, DDX24, DDX3X, DEGS1, DENND10, DHX9, DNAAF2, DNAJB9, DNAJC15, DNAJC2, DNAJC9, DPP7, DUSP10, DUSP11, DUSP4, DYNLT3, ECE1, EEF1A1, EEF1B2, EEF1D, EEF1G, EEF2, EEIG1, EEPD1, EHD4, EID1, EIF1, EIF2A, EIF2S1, EIF3A, EIF3D, EIF3E, EIF3F, EIF3G, EIF3H, EIF3L, EIF3M, EIF4B, EIF4G2, EIF4H, EIF5, EIF5A, ELF1, ELK3, ELL, ELL2, ELMO2, ELOVL5, EMB, EMC10, EMC3, EMC7, EMD, EML4, EMP1, EMP3, EPC1, EPHA4, EPN1, ERH, ETF1, ETV3, EVI2A, EVI2B, EZR, F2RL1, FAAH2, FAM107B, FAM177A1, FAS, FASN, FAU, FBLN7, FBXL3, FBXO21, FBXO34, FHIP2A, FHL1, FKBP5, FLT3LG, FNBP1, FOS, FOSB, FOXN2, FOXP1, FTH1, FUS, FXYD1, FXYD5, FXYD7, FYN, FYTTD1, G3BP2, GAB2, GABARAPL1, GADD45GIP1, GAPDH, GATA3, GCHFR, GCSAM, GDI1, GET4, GIMAP7, GLIPR1, GLUL, GNA13, GNA15, GNAI3, GNAS, GNL1, GOLPH3, GORASP2, GPCPD1, GPR132, GPR171, GPR183, GPRIN3, GPX4, GRAMD1B, GRB2, GRK5, GRWD1, GSPT1, GSTK1, GTF2B, GTPBP4, GUK1, H2AZ1, H2AZ2, H3-3A, H4C3, HAPLN3, HAUS3, HERC1, HERPUD2, HINT1, HMGA1, HMGB3, HNRNPA0, HNRNPA1, HNRNPF, HNRNPH3, HNRNPLL, HNRNPM, HNRNPUL1, HPCAL1, HSPA13, HSPA5, HSPA9, ICAM2, ICAM3, ICOS, IDI1, IDS, IFITM1, IFNGR1, IFT57, IGBP1, IL21R, IL27RA, IL4R, IL7R, ILF2, ILF3, IMP3, IP6K1, IRF2BP2, IRF2BPL, IRS2, ISCA1, ISCU, ISG20, IST1, ITGB1, ITK, ITM2A, IVNS1ABP, JADE1, JAK1, JMJD1C, JOSD1, JUNB, JUND, KAT6A, KATNA1, KCTD20, KDM6B, KDSR, KIF5B, KLF2, KLF3, KLF6, KLHL18, KLHL6, KLHL9, KLRB1, KMT2E, KRT1, LAPTM4A, LAPTM5, LDHA, LDHB, LDLRAD4, LEPROTL1, LGALS3, LGALS8, LMNA, LMO4, LPAR2, LPAR6, LPIN2, LRIG1, LRPAP1, LRRC59, LRRC8C, LRRFIP1, LSR, LTAP1, LTB, LUZP1, LYSMD2, MACO1, MAGOH, MAL, MAN2B1, MAP3K1, MAP3K2, MAPK1IP1L, MAPK8, MAPKAPK2, MAPRE1, MBP, MCL1, MCUB, MECP2, MED19, MED31, MED4, MFHAS1, MID1IP1, MIF, MLF1, MORF4L1, MORF4L2, MPC2, MPZL3, MRFAP1, MRFAP1L1, MRPL47, MRPL54, MT-ND1, MT-ND6, MT2A, MTDH, MTMR14, MTMR6, MYADM, MYDGF, MYH9, MYL12B, MZT2A, NACA, NAMPT, NAP1L1, NASP, NBEAL1, NBL1, NCF1, NCF4, NCOA7, NDEL1, NDRG1, NDUFS5, NDUFV2, NFATC1, NFE2L2, NFKB1, NFKB2, NFKBIA, NIBAN1, NICOL1, NINJ1, NIPA2, NIPSNAP2, NLRP3, NME2, NOL7, NOP53, NOP58, NOSIP, NPDC1, NPM1, NR1H2, NR3C1, NR4A2, NR4A3, NRBF2, NRBP1, NSD3, NTMT1, NUDT16L1, NUP50, NUP54, NUP58, NUP98, OCIAD2, ODC1, OGDH, ORAI1, OSBPL8, OSER1, OVCA2, P2RY10, P2RY8, P4HB, PABPC1, PABPC4, PAF1, PAFAH1B1, PAG1, PAIP2, PASK, PBX4, PBXIP1, PCGF5, PCIF1, PCNP, PCSK1N, PDCD4, PDCL3, PDE4B, PDE4D, PDP1, PEBP1, PELI1, PER1, PERP, PFDN5, PFKFB3, PGAP1, PGK1, PGM2L1, PHB2, PHF1, PHF20, PHLDA1, PHLDB3, PIK3IP1, PIK3R1, PIM1, PIM3, PLAUR, PLEC, PLEKHA2, PLEKHB2, PLIN2, PLK3, PLP2, PLSCR3, PMEPA1, PNMA1, PNP, POLE3, POLR1C, POLR2C, POLR2K, POR, PPA1, PPIB, PPIG, PPP1CB, PPP1R15A, PPP1R16B, PPP1R2, PPP1R7, PPP2CA, PPP2R5C, PPP4R3A, PPT1, PRDX1, PRELID3B, PRKRA, PRNP, PRORP, PRR7, PRRC2C, PRXL2C, PSMD12, PSMD6, PSMD7, PSPC1, PTBP1, PTGER4, PTGES3, PTMA, PTTG1IP, R3HDM4, RAB22A, RAB35, RAB3GAP1, RAB5C, RAB8A, RACK1, RALA, RAN, RANBP1, RANBP2, RANGAP1, RAP2B, RAP2C, RARA, RASA3, RASSF2, RASSF3, RBL1, RBM23, RBM25, RBM3, RBM38, RBM8A, RBMS1, RBMX, RBPJ, RCAN3, RCE1, RCL1, RCOR1, REL, RELA, RELB, RELL1, REST, RFX2, RGCC, RGPD2, RGS1, RGS10, RGS16, RHBDD2, RHEB, RHOG, RHOH, RIC3, RIF1, RILPL2, RIOX1, RIPK1, RNASET2, RNF11, RNF114, RNF125, RNF139, RNF145, RNF149, RNF166, RNF168, RNF19A, RNF24, RNH1, RNMT, RNPS1, RORA, RPL10, RPL10A, RPL11, RPL12, RPL13, RPL13A, RPL14, RPL15, RPL17, RPL18, RPL18A, RPL19, RPL21, RPL22, RPL23, RPL23A, RPL24, RPL26, RPL27, RPL27A, RPL28, RPL29, RPL3, RPL30, RPL31, RPL32, RPL34, RPL35, RPL35A, RPL36, RPL36A, RPL36AL, RPL37, RPL37A, RPL38, RPL39, RPL4, RPL41, RPL5, RPL6, RPL7, RPL7A, RPL8, RPL9, RPLP0, RPLP1, RPLP2, RPP38, RPS10, RPS11, RPS12, RPS13, RPS14, RPS15, RPS15A, RPS16, RPS17, RPS18, RPS19, RPS2, RPS20, RPS21, RPS23, RPS25, RPS27, RPS27A, RPS28, RPS29, RPS3, RPS3A, RPS4X, RPS5, RPS6, RPS7, RPS8, RPS9, RPSA, RRAGA, RRM1, RRP7A, RRS1, RSBN1, RSL1D1, RSL24D1, RSRC2, RTN4, RWDD1, S100A10, S100A11, S100A4, S1PR1, S1PR4, SAFB2, SAMSN1, SAP18, SAP30BP, SAR1A, SARAF, SAT1, SBDS, SBNO1, SC5D, SCAF11, SDCBP, SEC11C, SEC14L2, SEC22C, SEC61B, SEC61G, SEC62, SELENOK, SELENOM, SELENOS, SELENOT, SELL, SEMA4D, SERINC1, SERP1, SESN3, SETD2, SF1, SF3A1, SF3B2, SF3B6, SFMBT1, SFPQ, SFXN1, SH3BGRL3, SH3TC1, SH3YL1, SIRAL2, SIVA1, SKI, SKIL, SKP1, SLAMF1, SLBP, SLC16A3, SLC25A3, SLC25A32, SLC25A6, SLC2A3, SLC35E1, SLC37A3, SLC38A1, SLC39A8, SLC3A2, SLC40A1, SLC7A5, SMAP1, SMCHD1, SMDT1, SNRNP200, SNRPA1, SNRPB, SNRPG, SNU13, SNW1, SNX9, SOCS1, SOCS3, SOD2, SORBS3, SORL1, SPCS3, SPOCK2, SPSB1, SPTBN1, SQSTM1, SRGN, SRP68, SRP72, SRPRA, SRRM1, SRRM2, SRSF2, SRSF3, SRSF5, SRSF7, SS18L2, SSR2, SSR3, SSR4, STAM, STAU1, STING1, STK17A, STK17B, STRAP, STX5, SUB1, SUPT5H, SURF2, SURF4, SVIP, SYAP1, SYNGR2, SYNJ2, SYPL1, SYS1, TAB2, TAGAP, TAGLN2, TAMALIN, TAX1BP1, TBC1D15, TCERG1, TENT5C, TES, TFIP11, TGFB1, TGIF1, THAP7, THEM4, TIMM23, TIMP1, TIPARP, TKT, TLE3, TLK1, TMBIM1, TMED10, TMED2, TMEM11, TMEM123, TMEM14C, TMEM219, TMF1, TNFAIP3, TNFAIP8, TNFRSF18, TNFRSF25, TNFRSF4, TNFSF8, TNIK, TNIP1, TNIP2, TOM1, TOMM20, TOMM7, TOP1, TOR1AIP1, TP53BP2, TPM4, TPT1, TRABD, TRADD, TRAF1, TRAF3, TRAF4, TRAM1, TRAT1, TRMT10C, TRMT6, TSC22D3, TSPYL1, TSPYL2, TTC39C, TUBA1A, TUBA1C, TUBA4A, TUBB2A, TUBB4B, TXLNG, TXN, TXNDC11, UBA52, UBC, UBE2B, UBE2D2, UBE2D3, UBE2N, UBE2Q2, UBQLN1, UBXN11, UNC119, USP10, USP12, USP15, USP16, USP3, USP36, USP46, USP9X, UTP4, UXS1, UXT, VAPA, VDAC1, VDAC2, VIM, VPS4B, WAC, WASHC4, WBP11, WDR74, WDR86, WNT7A, WTAP, XAB2, XBP1, XRCC6, YBX1, YIPF5, YPEL5, YTHDF2, YWHAB, YWHAE, YWHAZ, ZC3H12D, ZC3H15, ZC3HAV1, ZEB1, ZFAND5, ZFAND6, ZFP36, ZFP36L2, ZNF267, ZNF331, ZNF831, ZNFX1
Column: pnas.2506168123.sd02.xlsx-Supplementary_Table_4_Cluster_B-Dataset_S2_Cluster_Biomarkers_for_T_cell_Phenotypes

Genes (970): ABHD17A, ABI3, ACAA2, ACADVL, ACAP2, ACTB, ACTG1, ACTN4, ACTR1A, ACTR2, ACTR3, ADAM10, ADAM8, ADGRE5, ADGRG1, ADIPOR2, ADRB2, ADRM1, ADSS2, AGPAT4, AGTRAP, AHNAK, AKAP13, AKIRIN2, AKNA, AKR1C3, ALDOA, AMD1, ANAPC11, ANKRD28, ANXA1, ANXA2, ANXA4, ANXA5, ANXA6, AOAH, AP2M1, AP2S1, AP3S1, APBB1IP, APLP2, APMAP, APOBEC3C, APOBEC3G, ARAP2, ARF1, ARF3, ARF4, ARF5, ARF6, ARFGAP3, ARHGAP25, ARHGAP30, ARHGAP9, ARHGDIA, ARHGDIB, ARIH2, ARL4C, ARL5A, ARL6IP5, ARPC1B, ARPC2, ARPC3, ARPC4, ARPC5, ARPC5L, ARRB2, ASCL2, ATP1B3, ATP2B1, ATP2B4, ATP5F1B, ATP5F1E, ATP5MC3, ATP5ME, ATP5MF, ATP5MK, ATP6AP1, ATP6AP2, ATP6V0B, ATP6V0C, ATP6V0D1, ATP6V0E1, ATP6V1F, ATP8A1, AUP1, AURKAIP1, AUTS2, B2M, B4GALT1, B4GALT4, BAG1, BANF1, BAX, BBC3, BBLN, BCAP31, BCL3, BCL7C, BHLHE40, BIN2, BLOC1S1, BLVRB, BRD2, BRK1, BSG, BTN3A1, BTN3A2, BUD31, BZW1, C11orf21, C12orf75, C15orf61, C1orf21, CA5B, CALM1, CALM2, CALR, CANX, CAP1, CAPN2, CAPNS1, CAPZB, CARD16, CASP1, CASP4, CAST, CBLB, CCDC107, CCDC12, CCDC124, CCDC88C, CCL3, CCL4, CCL4L2, CCL5, CCND3, CCNDBP1, CCNH, CCSER2, CD164, CD226, CD244, CD247, CD300A, CD320, CD3D, CD3E, CD3G, CD47, CD52, CD53, CD58, CD63, CD74, CD8A, CD8B, CD99, CDC25B, CDC37, CDC42, CDC42EP3, CDK17, CDK2AP2, CDKN2D, CEBPB, CEMIP2, CEP78, CERS2, CES1, CFL1, CFLAR, CHCHD2, CHRAC1, CHST11, CHST12, CIAO2B, CISD3, CISH, CKS2, CLCF1, CLEC2B, CLIC1, CLIC3, CLSTN3, CLTB, CMC1, CMC2, CMIP, CNBD2, CNPPD1, COL6A2, COMMD5, COPE, COPS9, COX5A, COX5B, COX6A1, COX6B1, COX6C, COX7A2, COX7B, COX8A, CPD, CPT1A, CRIP1, CSNK1D, CSNK2B, CSRNP1, CST3, CST7, CSTB, CTDSP1, CTSC, CTSD, CTSS, CTSW, CX3CR1, CXCR3, CXCR4, CYB561D2, CYBA, CYBC1, CYC1, CYRIB, DAZAP2, DBI, DCTN3, DDIT4, DDOST, DDX39A, DDX5, DEK, DERL1, DGKD, DGKZ, DHRS7, DIAPH1, DIP2A, DNAJB6, DNAJC1, DNAJC3, DOK2, DRAP1, DSTN, DUSP10, DUSP2, DYNC1H1, DYNLL1, EBP, EDF1, EFHD2, EHD1, EID1, EIF4A1, EIF4EBP1, EIF6, ELOB, ELOC, ELOVL1, EMB, EMC7, EMD, EMP3, ENC1, ENO1, ENSA, ENY2, EOMES, EPS15, EZR, F2R, FAM53B, FASLG, FBXO7, FBXW5, FCER1G, FCGR3A, FCRL6, FDX1, FERMT3, FEZ1, FGFBP2, FGR, FKBP11, FKBP2, FKBP8, FLI1, FLNA, FLOT1, FLOT2, FMNL1, FOSL2, FTL, FUNDC2, FYN, G6PD, GAB3, GABARAP, GABARAPL1, GALNT3, GAPDH, GCH1, GDE1, GET3, GGA2, GHITM, GK5, GLIPR1, GLIPR2, GLTP, GLUD1, GLUL, GNAI2, GNAI3, GNB2, GNG2, GNG5, GNLY, GNPTAB, GOLPH3, GPAA1, GPR108, GPR137B, GPR141, GPR65, GSAP, GSTP1, GTF3C1, GUK1, GYG1, GZMA, GZMB, GZMH, GZMM, H1-4, H2AZ1, H2AZ2, H3-3A, H3-3B, HCLS1, HCST, HDAC1, HDDC2, HERPUD1, HIGD2A, HLA-A, HLA-B, HLA-C, HLA-DPA1, HLA-DPB1, HLA-DRB1, HLA-DRB5, HLA-E, HLA-F, HMGB1, HMGN1, HMGN2, HMGN3, HMGN4, HNRNPA2B1, HNRNPA3, HNRNPDL, HNRNPF, HNRNPUL1, HOPX, HPS1, HSP90AA1, HSP90B1, HSPA5, HSPA8, ICAM3, ID2, IDH2, IDS, IER2, IER3IP1, IFI27L2, IFITM1, IFITM2, IFNG, IFNGR1, IGF2R, IGFBP7, IL10RA, IL12RB1, IL21R, IL2RB, IL2RG, IL32, IMPDH1, INSIG1, IQGAP1, IQGAP2, IRF1, ISG20, ITGA4, ITGA5, ITGAL, ITGAM, ITGB1, ITGB2, ITGB7, JAZF1, JMJD6, JOSD1, JPT1, JTB, KBTBD2, KCNAB2, KDM2B, KIF13B, KIF21A, KIR3DL1, KLF3, KLF6, KLHDC4, KLRB1, KLRC3, KLRD1, KLRF1, KLRG1, KRTCAP2, LAIR1, LAIR2, LAMP1, LAMTOR1, LAMTOR4, LASP1, LAT, LCK, LCP1, LDHA, LGALS1, LGR6, LILRB1, LIME1, LIPA, LITAF, LMAN2, LMNA, LPCAT1, LPGAT1, LRRFIP1, LSP1, LTBP4, LY6E, LYAR, LYN, LYPLA2, M6PR, MACF1, MAD2L2, MAF, MAF1, MAFF, MAGOH, MAP1LC3B, MAP2K3, MAP3K8, MAPK1, MAPRE2, MAT2A, MATK, MAZ, MBP, MCL1, MCRIP1, MCTP2, MEAF6, METRNL, MGAT1, MGST3, MIB2, MIDN, MIEN1, MIF, MLF1, MLF2, MMP23B, MMP24OS, MOB1A, MOB2, MOB3A, MRPL10, MRPL41, MRPS6, MSC, MSN, MT-ATP6, MT-ATP8, MT-CO1, MT-CO2, MT-CO3, MT-CYB, MT-ND3, MT-ND4, MT-ND4L, MT-ND5, MT-ND6, MT1E, MT2A, MTSS1, MVD, MXD4, MYADM, MYBL1, MYDGF, MYH9, MYL12A, MYL12B, MYL6, MYO1F, MYO1G, MYO6, N4BP3, NAA38, NAA50, NAPA, NARF, NAXE, NBEAL2, NCKAP1L, NCR3, NDUFA1, NDUFA11, NDUFA12, NDUFA13, NDUFA3, NDUFA6, NDUFB1, NDUFB10, NDUFB2, NDUFB7, NDUFS5, NDUFS6, NEDD8, NEU1, NFATC2, NFATC3, NFKBIB, NHERF1, NIBAN1, NICOL1, NKG7, NPC1, NR4A2, NR4A3, NRBP1, NUCB1, NUCLEOLIN, NXT1, OASL, OAT, OAZ1, ODC1, OPTN, ORAI1, OS9, OSBPL5, OSBPL7, OST4, OSTF1, OTUB1, P2RY8, P4HB, PAFAH1B1, PALLD, PARP10, PARP8, PATL2, PAXX, PCBP1, PDGFD, PDIA3, PDIA4, PDIA6, PDLIM2, PEPD, PET100, PFN1, PGAM1, PGK1, PHF20, PIK3AP1, PIK3R1, PIM1, PIN1, PIP4K2A, PITPNC1, PLAAT3, PLAAT4, PLAC8, PLEC, PLEK, PLEKHA2, PLEKHF1, PLIN2, PNRC1, POLR2E, POLR2F, POLR2G, POLR2J, POLR2L, POMP, PPDPF, PPIA, PPIB, PPP1CA, PPP1R12A, PPP1R14B, PPP1R16B, PPP1R18, PPP2R2B, PPP2R5C, PPP3CA, PPP3CC, PRDM1, PRDX2, PRDX5, PRELID1, PREX1, PRF1, PRKCB, PRKCH, PRKCQ, PRKX, PRMT2, PRNP, PROK2, PRR13, PRR5, PRR5L, PRSS23, PRXL2C, PSAP, PSMA6, PSMA7, PSMB10, PSMB3, PSMB6, PSMB8, PSMB9, PSMC5, PSMD8, PSMD9, PSME1, PSME2, PSTPIP1, PTGDR, PTGDS, PTGER2, PTMA, PTMS, PTP4A2, PTPN12, PTPN18, PTPN2, PTPN22, PTPN4, PTPRA, PTPRC, PTPRCAP, PTPRE, PTPRJ, PTS, PXN, PYHIN1, RAB18, RAB1B, RAB29, RAB2A, RAB37, RAB5C, RAB5IF, RAB6A, RAB8A, RAB8B, RAB9A, RABAC1, RABGAP1L, RABIF, RAC1, RAC2, RALGAPA1, RALGDS, RALY, RAP1A, RAP1B, RAP1GAP2, RAP2B, RASAL3, RASSF1, RASSF5, RBM39, RBM8A, REEP4, REEP5, RGCC, RGS19, RGS3, RGS9, RHBDF2, RHOA, RHOB, RHOC, RHOF, RIC8A, RNASEH2C, RNASEK, RNF115, RNF166, RNF167, RNF181, RNF213, RNPEPL1, ROMO1, RORA, RPA2, RPL36A, RPL36AL, RPL41, RPN1, RPN2, RPS10, RPS19BP1, RPS27, RPS29, RPS6KA1, RRAS2, RSU1, RUNX3, RWDD1, S100A10, S100A11, S100A4, S100A6, S1PR4, S1PR5, SAMD3, SAMSN1, SAP30BP, SASH3, SAT1, SCAMP2, SCAND1, SCP2, SDF2L1, SDF4, SEC11A, SEC11C, SEC61B, SEC61G, SELENOF, SELENOK, SELENOS, SELENOT, SELENOW, SELPLG, SERF2, SERTAD1, SERTAD3, SET, SF3B2, SF3B5, SFT2D1, SH2D1B, SH2D2A, SH3BGRL, SH3BGRL3, SH3BP5, SH3GLB1, SH3KBP1, SHISA5, SHKBP1, SIGIRR, SIPA1, SIRT2, SIRT7, SKAP1, SKI, SKP1, SLA, SLA2, SLBP, SLC10A3, SLC15A4, SLC1A5, SLC1A7, SLC25A20, SLC25A25, SLC25A4, SLC25A5, SLC2A1, SLC38A2, SLC66A3, SLC75A1, SLC7A5, SMAD7, SMIM29, SNRPB, SNX3, SPCS2, SPN, SPON2, SPPL2A, SPSB3, SRA1, SRGN, SRP14, SRPK2, SRRT, SRSF2, SRSF3, SRSF5, SRSF7, SRSF9, SSBP3, SSBP4, SSNA1, SSR2, SSR4, STARD3NL, STARD7, STAT4, STK10, STMN1, STOM, STUB1, STX11, STX8, SUB1, SUMO1, SUMO2, SUN2, SUPT4H1, SURF4, SYAP1, SYNE1, SYNE2, SYNGR1, SYTL1, SYTL2, SYTL3, TADA3, TAGAP, TAGLN2, TAOK3, TAP1, TAPBP, TBCA, TBCB, TBK1, TBPL1, TBX21, TCEA1, TCF25, TENT5C, TES, TESC, TFDP2, TGFB1, TGFBR3, THEMIS2, TLE5, TLN1, TMA7, TMBIM1, TMCC3, TMCO1, TMED2, TMED5, TMED9, TMEM109, TMEM147, TMEM160, TMEM230, TMEM248, TMEM258, TMEM43, TMEM50A, TMEM59, TMEM9B, TMSB10, TMSB4X, TMX4, TNF, TNFRSF1B, TOMM5, TPI1, TPM3, TPM4, TPP1, TPST2, TRAPPC1, TRIR, TRMT112, TSC22D3, TSC22D4, TSEN54, TSPAN2, TSPAN32, TSPO, TTC38, TUBA1B, TUBA4A, TUBB, TUBB4B, TUFM, TWF2, TXN, TYROBP, UAP1, UBB, UBC, UBE2A, UBE2E3, UBE2F, UBE2J1, UBE2L3, UBE2Q2, UBL3, UBL5, UCP2, UFC1, UPF3A, UPP1, UQCR11, UQCRC1, UQCRFS1, UQCRQ, USB1, UTRN, VAMP8, VASP, VCL, VDAC1, VIM, VPS26B, VPS37B, VSIR, VTI1B, WAS, WDR1, WDR45, WDR83OS, WHRN, WIPF1, XBP1, XCL2, YAF2, YBX1, YWHAB, YWHAQ, YWHAZ, ZAP70, ZBP1, ZBTB1, ZBTB38, ZC3H12A, ZDHHC7, ZEB2, ZFP36, ZFYVE28, ZNF276, ZNF428, ZNF600, ZNF683, ZNHIT1, ZYX
Column: pnas.2506168123.sd02.xlsx-Supplementary_Table_4_Cluster_B-Unnamed_3

Genes (969): A1BG, ABHD3, ABRACL, ACADVL, ACOT9, ACP5, ACTB, ACTG1, ACTN4, ACTR3, ADGRE5, ADGRG1, ADTRP, AGPAT2, AHSA1, AK2, AKNA, AKR1A1, AKR1B1, ALDOA, ALOX5AP, ANAPC11, ANAPC16, ANKRD10, ANKRD37, ANP32E, ANTKMT, ANXA2, ANXA5, ANXA6, AP2S1, AP3S1, APMAP, APOBEC3C, APOBEC3G, APOBEC3H, APOC1, APOE, ARAP2, ARF4, ARF5, ARF6, ARHGAP10, ARHGAP9, ARL3, ARL4D, ARL6IP1, ARL6IP5, ARLN, ARPC1B, ARPC2, ARPC3, ARPC5, ARPC5L, ASXL1, ATF3, ATOX1, ATP1B3, ATP5F1D, ATP5F1E, ATP5IF1, ATP5ME, ATP5MF, ATP5MK, ATP5PF, ATP6AP1, ATP6V0B, ATP6V0C, ATP6V0D1, ATP6V0E1, ATP6V0E2, ATP6V1F, ATRX, ATXN1, AZIN1, B2M, B3GNT2, BAG1, BAG3, BANF1, BATF, BAX, BCAP31, BCAS2, BHLHE40, BICDL1, BIRC3, BLOC1S1, BLVRA, BORCS6, BPGM, BRK1, BSG, BST2, BTG3, BTN3A2, BUB3, C11orf98, C21orf91, CACYBP, CALM2, CALM3, CALR, CANX, CAP1, CAPZB, CARD16, CARHSP1, CASP1, CASP3, CASP4, CAT, CBLB, CBX3, CCDC107, CCDC141, CCDC167, CCDC85B, CCL3, CCL4, CCL4L2, CCL5, CCND2, CCNDBP1, CCT3, CCT4, CCT6A, CD164, CD2, CD200R1, CD27, CD38, CD3D, CD3E, CD3G, CD53, CD59, CD63, CD69, CD7, CD70, CD74, CD82, CD84, CD8A, CD8B, CD96, CD99, CDC26, CDC37, CDC42EP3, CDK2AP2, CDK6, CDKN1A, CDKN2A, CDKN2C, CEMIP2, CENPX, CFL1, CFLAR, CGAS, CHCHD2, CHLSN, CHMP4A, CHORDC1, CHST11, CHST12, CIAO2A, CIAO2B, CISD3, CKLF, CKS2, CLDND1, CLEC2B, CLEC2D, CLIC1, CLK1, CLPP, CLSTN3, CLTB, CMC1, CMC2, CMTM7, CNN2, CNPY3, COMMD1, COMMD7, COPE, COPZ1, CORO1A, CORO1B, COTL1, COX14, COX17, COX20, COX5A, COX6A1, COX6B1, COX7A2, COX7B, COX7C, COX8A, CPNE1, CRELD2, CREM, CRIP1, CRIPT, CRTAM, CSF1, CSK, CSNK2B, CSRNP1, CST7, CSTB, CTLA4, CTNNAL1, CTR9, CTSB, CTSC, CTSS, CTSW, CUTA, CXCL13, CXCR3, CXCR4, CYBA, CYBC1, CYCS, CYSTM1, DAD1, DARS1, DBI, DDIT4, DDOST, DECR1, DEDD2, DENND10, DENND2D, DGKZ, DGUOK, DHRS7, DNAJA1, DNAJA4, DNAJB1, DNAJB11, DNAJB4, DNAJB6, DNAJB9, DNAJC1, DNPH1, DOCK8, DOK2, DPM3, DR1, DRAP1, DUSP1, DUSP2, DUSP23, DUSP4, DUT, DYNLL1, DYNLRB1, DZIP3, ECH1, ECHS1, EDF1, EID1, EIF4A2, EIF4A3, EIF4E, EIF5, ELL2, ELOB, ELOVL5, EMB, EMD, ENC1, ENO1, ENSA, ENY2, EOMES, EPS15, ERN1, ETFA, ETFB, ETNK1, ETS1, EVI2B, EVL, EZR, F2R, FABP5, FAF1, FAM110A, FAM174C, FAM3C, FAM50A, FAS, FASLG, FERMT3, FGFR1OP2, FIBP, FIS1, FKBP1A, FKBP2, FKBP4, FNBP1, FOS, FOSB, FTL, FUT8, FXYD2, FYB1, GABARAP, GABARAPL2, GADD45A, GADD45B, GADD45G, GALM, GAPDH, GBP2, GBP4, GBP5, GCH1, GDI2, GEM, GET3, GFOD1, GFUS, GGA2, GHITM, GIMAP4, GLA, GLIPR2, GLRX, GLUD1, GMDS, GMNN, GNAS, GNG5, GPBP1, GPI, GPN1, GPR137B, GPR174, GPSM3, GSDMD, GSTO1, GSTP1, GTF2H5, GTF3C6, GTPBP8, GUK1, GYG1, GZMA, GZMK, H1-2, H2AC19, H2AC25, H2AC6, H2AJ, H2AX, H2AZ1, H2BC12, H3-3B, HAVCR2, HCLS1, HCST, HDAC1, HERPUD1, HIBCH, HIKESHI, HINT2, HLA-A, HLA-B, HLA-C, HLA-DMA, HLA-DMB, HLA-DPA1, HLA-DPB1, HLA-DQA1, HLA-DQB1, HLA-DRA, HLA-DRB1, HLA-DRB5, HLA-E, HLA-F, HM13, HMGB2, HMGN1, HMGN3, HMGN4, HMOX1, HNRNPA2B1, HNRNPA3, HNRNPAB, HNRNPC, HNRNPF, HNRNPK, HNRNPLL, HNRNPU, HOPX, HPRT1, HSBP1, HSD17B10, HSD17B7, HSP90AA1, HSP90AB1, HSP90B1, HSPA1A, HSPA1B, HSPA4, HSPA5, HSPA6, HSPA8, HSPB1, HSPD1, HSPE1, HSPH1, ICAM1, ID1, ID2, ID3, IDH2, IDI1, IER5, IFI16, IFI27L2, IFI35, IFI6, IFNG, IFRD1, IFT25, IGFLR1, IKZF2, IL10RA, IL21R, IL2RB, IL2RG, IL32, INPP1, INPP4B, IQGAP1, IRF2, IRF7, ISG15, ITGA4, ITGB1, ITGB2, ITGB7, ITM2A, ITM2C, JAKMIP1, JMJD6, JOSD2, JPT1, JUN, JUND, KDELR1, KDELR2, KHDRBS1, KPNA2, KRTCAP2, LAG3, LAGE3, LAMTOR2, LAMTOR4, LAPTM4A, LAPTM5, LAT, LBH, LCK, LCP1, LCP2, LGALS1, LIMS1, LITAF, LMAN2, LMCD1, LPXN, LRBA, LSM2, LSM8, LSP1, LY6E, LYST, M6PR, MACROH2A1, MAP1LC3A, MAP1LC3B, MAP2K3, MAP3K8, MAP4K1, MAPRE2, MAT2A, MAT2B, MBNL2, MCL1, MCM5, MCTP2, MDH1, MEA1, MEAF6, MED29, METTL26, MGST3, MICOS10, MIF, MOB4, MORF4L2, MPG, MPV17, MRPL18, MRPL41, MRPL51, MRPL52, MRPL57, MRPS21, MRPS6, MS4A6A, MSI2, MSN, MT-CO1, MT-ND2, MT-ND4, MT-ND5, MT1E, MT1F, MT1X, MT2A, MTHFD2, MTLN, MUC12, MXD1, MYADM, MYL12A, MYL6, NAA10, NAA38, NAA50, NAB1, NAMPT, NANS, NAPA, NBDY, NCALD, NCOR2, NDFIP2, NDUFA1, NDUFA11, NDUFA13, NDUFA2, NDUFA3, NDUFA6, NDUFAF3, NDUFB1, NDUFB10, NDUFB2, NDUFB3, NDUFB5, NDUFB6, NDUFS5, NDUFS6, NDUFS7, NDUFS8, NEDD8, NEDD9, NEU1, NFAT5, NFATC2, NFKBIE, NHERF1, NICOL1, NKG7, NMB, NME3, NOP10, NOP58, NPIPB5, NR4A1, NR4A2, NT5C, NUCB1, NUDC, NUDT21, NUDT5, OASL, OAT, OAZ1, OPTN, ORMDL2, OSBPL3, OST4, OSTC, PAIP1, PAM, PAPOLA, PARK7, PARP1, PARVG, PCBD1, PCBP1, PCED1B, PCMT1, PDAP1, PDCD1, PDCD10, PDCD6, PDCL3, PDE4DIP, PDIA3, PDIA6, PDLIM2, PEA15, PECAM1, PET100, PFDN2, PFN1, PGAM1, PGK1, PHB1, PHLDA1, PHPT1, PIM3, PKM, PLAAT3, PLAAT4, PLIN2, PLP2, PLSCR1, PMAIP1, PMCH, PNKD, PNP, POLD4, POLR1H, POLR2E, POLR2F, POLR2G, POLR2K, POLR2L, POLR3GL, PON2, PON3, PPDPF, PPIA, PPIB, PPM1G, PPP1CA, PPP1CC, PPP1R15A, PPP1R18, PPP1R2, PRDM1, PRDX1, PRDX3, PRDX5, PRELID1, PRF1, PRKCH, PRMT1, PRR13, PRR5L, PRRG4, PSENEN, PSMA3, PSMA5, PSMA6, PSMA7, PSMB10, PSMB2, PSMB3, PSMB8, PSMB9, PSMD13, PSMD8, PSME1, PSME2, PSTPIP1, PTGES3, PTMA, PTMS, PTP4A1, PTPN22, PTPN6, PTPN7, PTPRC, PTPRCAP, PTPRN2, PTRHD1, PTTG1, PYCARD, PYHIN1, PYURF, RAB10, RAB11A, RAB11B, RAB1B, RAB27A, RAB5IF, RAB8B, RABAC1, RABGAP1L, RAC1, RAC2, RALA, RAN, RAP1A, RASAL3, RASD1, RASGRP1, RBCK1, RBM8A, RBPJ, REEP5, RER1, RESF1, REX1BD, RFTN1, RGCC, RGS1, RGS2, RHEB, RHOA, RHOB, RHOC, RILPL2, RMP64, RNASEK, RNASET2, RNF167, RNF181, RNF19A, RNF213, RNF5, ROMO1, RPA3, RPL22L1, RPL36AL, RPL41, RPN1, RPN2, RPS26, RPS27L, RPS29, RTL8C, RUNX3, RUVBL2, S100A11, S100A6, S100PBP, SAMD3, SAT1, SCAMP2, SCP2, SDF2L1, SDHC, SEC11A, SEC11C, SEC61B, SEC61G, SELENOH, SELENOK, SELENOS, SELENOW, SEM1, SEMA4A, SERF2, SERP2, SERPINH1, SERTAD1, SERTAD3, SET, SF3B5, SFT2D1, SH2D1A, SH2D2A, SH3BGRL, SH3BGRL3, SH3KBP1, SHFL, SHISA5, SIRPG, SIT1, SKAP1, SKP1, SLA, SLA2, SLBP, SLC1A5, SLC20A1, SLC25A11, SLC25A5, SLC2A8, SLC38A2, SLC3A2, SLC5A3, SLF1, SLFN12L, SMC4, SMS, SNAP23, SNAP47, SNRPD3, SNRPG, SNRPN, SNU13, SNX10, SNX17, SNX3, SOCS1, SOD1, SPATS2L, SPCS1, SPCS2, SPN, SPRY2, SPTAN1, SQOR, SQSTM1, SRA1, SRGN, SRI, SRP14, SRRT, SRSF3, SRSF7, SRSF9, SS18L2, SSR3, SSR4, ST8SIA4, STARD3NL, STARD7, STAT1, STIP1, STMP1, STX11, SUB1, SUMO1, SUMO2, SUPT3H, SURF4, SYNE2, SYNGR2, SYT11, TAF7, TALDO1, TANK, TAP1, TAPBP, TBC1D4, TBCB, TCP1, TENT5A, TENT5C, TERF2IP, TFPT, TGIF1, THEMIS, TIGIT, TIMM17B, TIMM8B, TIMMDC1, TMBIM4, TMBIM6, TMCO1, TMED5, TMEM109, TMEM14A, TMEM160, TMEM170A, TMEM179B, TMEM205, TMEM230, TMEM256, TMEM258, TMEM35B, TMEM50B, TMEM59, TMSB4X, TMX1, TMX4, TNF, TNFRSF1B, TNFRSF9, TNFSF10, TNFSF9, TNIP3, TOX, TOX2, TP53INP1, TPI1, TPST2, TRA2A, TRA2B, TRAF1, TRAF3IP3, TRAF5, TRAPPC1, TRAT1, TRIB1, TRIM22, TRIM26, TRIM69, TRMT112, TSC22D1, TSEN34, TSPO, TSPYL2, TSTD1, TTN, TUBA1B, TUBA1C, TUBA4A, TUBB2A, TUBB4B, TWF2, TXN, TXNDC15, TYMP, UBB, UBC, UBE2A, UBE2F, UBE2L6, UBE2S, UBE2V1, UBL5, UCP2, UGP2, ULBP2, UQCC2, UQCC5, UQCR10, UQCR11, UQCRQ, VAMP5, VAMP8, VCAM1, VCP, VMP1, VOPP1, VPS13C, VPS28, WAS, WBP1, WBP2, WDR1, WDR83OS, WHRN, WIPF1, WNK1, WSB1, XCL1, XCL2, YARS1, YIF1A, YPEL5, YWHAB, YWHAH, ZBTB38, ZC3H12A, ZFAND2A, ZFAND5, ZFP36, ZNF331, ZNF706, ZNHIT1
Column: pnas.2506168123.sd02.xlsx-Supplementary_Table_4_Cluster_B-Unnamed_6

Genes (828): ABRACL, ACAP1, ACOT9, ACP5, ACTA2, ACTB, ACTG1, ACTR3, ADI1, AHR, AHSA1, AKIP1, AKIRIN2, ALDOA, ALOX5AP, ANAPC11, ANAPC16, ANKRD10, ANP32B, ANXA11, ANXA2, ANXA5, ANXA6, AP2M1, AP2S1, APBB1IP, APOE, AQP3, ARF5, ARF6, ARHGAP4, ARHGDIB, ARHGEF6, ARID5B, ARL6IP1, ARL6IP5, ARPC1B, ARPC2, ARPC3, ARPC5, ARPP19, ASXL1, ATOX1, ATP1B1, ATP5F1C, ATP5F1D, ATP5F1E, ATP5IF1, ATP5MC2, ATP5MC3, ATP5ME, ATP5MF, ATP5MG, ATP5MJ, ATP5MK, ATP5PD, ATP5PF, ATP6V0B, ATP6V0E1, ATP6V1F, ATRX, B2M, B4GALT3, BACH1, BAK1, BATF, BAX, BBLN, BCAP31, BCL2, BCL2L11, BEX3, BIRC3, BLOC1S1, BRK1, BSG, BST2, BTG3, BUB3, C19orf53, C21orf91, CACYBP, CALCOCO2, CALM3, CAMK1, CAP1, CAPG, CAPZA2, CAPZB, CARD16, CASP1, CASP4, CASP8, CAST, CBX3, CCDC107, CCDC141, CCDC167, CCDC50, CCL20, CCM2, CCND2, CCNDBP1, CCNG2, CCNI, CCR4, CCR6, CCR8, CD177, CD2, CD247, CD27, CD28, CD37, CD3D, CD3E, CD4, CD44, CD5, CD52, CD53, CD58, CD59, CD7, CD70, CD74, CD79B, CD82, CD96, CDC37, CDC42, CDKN1B, CDKN2A, CDV3, CELF2, CEMIP2, CENPM, CFAP20, CFL1, CFLAR, CHCHD2, CHCHD5, CHMP2A, CHST11, CHST7, CHURC1, CIAO2A, CIAO2B, CIMAP1B, CISD2, CISD3, CKLF, CLDND1, CLEC2D, CLEC7A, CLIC1, CLK1, CLPP, CLTB, CMTM3, CMTM6, CMTM7, CNIH1, CNST, COMMD6, COMMD7, COPE, COPS6, COPS9, COPZ1, CORO1A, CORO1B, COTL1, COX14, COX17, COX20, COX5A, COX5B, COX6A1, COX6B1, COX6C, COX7A2, COX7A2L, COX7B, COX7C, COX8A, COXFA4, CPNE2, CRADD, CREM, CRIP1, CRTAP, CSK, CSNK2B, CSTB, CTLA4, CTSA, CTSB, CTSC, CTSS, CUL9, CUTA, CXCR3, CXCR6, CYBA, CYCS, CYTIP, DAD1, DAZAP2, DBI, DCP2, DEF6, DENND10, DGKA, DGUOK, DIAPH1, DMAC1, DNAJB1, DNAJB4, DNPH1, DOK2, DPM3, DPP7, DRAP1, DUSP10, DUSP16, DUSP4, DYNLRB1, EBI3, ECH1, EDF1, EED, EID1, EIF3A, EIF3J, EIF3K, ELF1, ELOB, ELOVL5, EML4, EMP3, ENO1, ENTPD1, EPC1, EPSTI1, ERI1, ETFB, ETHE1, ETS1, ETV7, EVI2A, EVI2B, EVL, EZR, F5, FAM110A, FANK1, FAS, FBLN7, FBXW5, FCMR, FGFR1OP2, FHIP2A, FIS1, FKBP1A, FKBP8, FOXP1, FOXP3, FRMD4B, FTH1, FXYD5, FYB1, GABARAP, GABARAPL2, GABPB1, GADD45A, GALM, GAPDH, GATA3, GBP2, GBP4, GBP5, GCHFR, GDI2, GET3, GK, GLRX, GLUD1, GMFG, GNA15, GNAI2, GNAS, GNB2, GNG2, GNG5, GPBP1, GPR183, GPRIN3, GRSF1, GSTK1, GSTO1, GTF3A, GTF3C6, GYPC, H2AJ, H2AZ2, H3-3A, HACD1, HACD4, HAPLN3, HAUS3, HCLS1, HERPUD1, HIGD2A, HIKESHI, HINT1, HLA-A, HLA-B, HLA-C, HLA-DMA, HLA-DPA1, HLA-DPB1, HLA-DQA1, HLA-DQB1, HLA-DRA, HLA-DRB1, HLA-DRB5, HLA-E, HLA-F, HMGB2, HMGN1, HNRNPA2B1, HNRNPA3, HNRNPLL, HOXB2, HPGD, HPRT1, HS3ST3B1, HSP90AA1, HSP90AB1, HSPA1A, HSPA1B, HSPA8, HSPB1, HSPD1, HSPE1, HSPH1, HTATIP2, ICA1, ICAM2, ICAM3, ICOS, ID3, IDH3G, IFI16, IFI27L2, IFI6, IGBP1, IGFLR1, IKBKE, IKZF2, IL10RA, IL12RB1, IL1R2, IL2RA, IL2RB, IL2RG, IL32, IL6ST, INPP5F, IPCEF1, IQGAP1, IRF4, ISG15, ISG20, ISOC1, ITGB1, ITGB7, ITK, ITM2A, ITM2B, IVNS1ABP, JPT1, JUND, KIF20B, KLF6, KRTCAP2, LAIR2, LAMTOR1, LAMTOR2, LAMTOR4, LAPTM4A, LAT, LAYN, LCK, LCP1, LCP2, LDHB, LDLRAD4, LEPROTL1, LGALS1, LGALS3, LGALS9, LIMA1, LIME1, LIMS1, LMBRD1, LMCD1, LMNA, LPXN, LRP10, LSM2, LSP1, LTA, LTB, LY6E, LYPLA1, LYST, MAD1L1, MAF, MAGEH1, MAN1A2, MAP1LC3A, MAP4K1, MAPK1IP1L, MAPKAPK3, MAST4, MAT2B, MDH1, MDH2, MICOS10, MIEN1, MIF, MIIP, MPG, MRFAP1, MRPL28, MRPL33, MRPL41, MRPL54, MRPL57, MRPS21, MRPS34, MRPS6, MT-CO1, MT2A, MTHFD2, MVP, MYH9, MYL12B, MYL6, MYL6B, MYO1G, MZT2A, NAA10, NAA38, NAB1, NABP1, NAMPT, NAP1L1, NCF4, NCK2, NCOR2, NDFIP2, NDUFA1, NDUFA11, NDUFA13, NDUFA2, NDUFA3, NDUFA6, NDUFAF3, NDUFB1, NDUFB10, NDUFB11, NDUFB3, NDUFB4, NDUFB5, NDUFB7, NDUFB9, NDUFC1, NDUFS6, NDUFS7, NDUFV2, NECAP2, NEDD8, NEDD9, NFE2L2, NFKBIZ, NIBAN1, NICOL1, NINJ2, NME3, NOP10, NOP58, NPC2, NR3C1, NSD3, NT5C, NUCB1, NUDT5, NUTF2, OAZ1, OCIAD2, OGDH, OPTN, OST4, OSTF1, P2RY10, PAIP2, PAK2, PAPSS1, PARK7, PARP1, PBX4, PBXIP1, PCBP1, PDCD10, PDCD5, PDCL3, PDIA6, PELI1, PET100, PFDN4, PFKL, PFN1, PGAM1, PGLS, PHLDA1, PHPT1, PHTF2, PIK3R1, PIM2, PIN1, PKIA, PKM, PLIN2, PLP2, PLSCR3, PMAIP1, PMVK, PNKD, POLD4, POLR2E, POLR2L, POLR3GL, PPA1, PPDPF, PPIA, PPM1G, PPM1M, PPP1CA, PPP1R15A, PPP1R18, PPP1R2, PPP1R7, PRDM1, PRDM2, PRDX1, PRDX2, PRDX5, PRNP, PRR13, PSAP, PSMA5, PSMA6, PSMB1, PSMB10, PSMB2, PSMB3, PSMB8, PSMB9, PSMC5, PSMD4, PSMD8, PSME1, PSME2, PTGES3, PTPN22, PTPRC, PTPRCAP, PTRHD1, PTTG1, PYCARD, R3HDM4, RAB11B, RAB11FIP1, RAB30, RAB8B, RAB9A, RAC1, RAC2, RAP1A, RAP1GDS1, RASGRP1, RBPJ, RBX1, RCAN3, RCSD1, REC8, REL, RGL4, RGS1, RGS10, RHBDD2, RHOA, RHOC, RHOG, RHOH, RILPL2, RNASEH2B, RNASEK, RNASET2, RNF145, RNF149, RNF181, RNF187, RNF19A, RNF213, ROMO1, RORA, RPL36AL, RPL41, RPS26, RPS27L, RRS1, RTKN2, RTN4, RTRAF, S100A10, S100A11, S100A4, S100A6, S1PR4, SAMHD1, SAMSN1, SAT1, SCAND1, SDC4, SDF4, SEC11A, SEC11C, SEC14L1, SEC61G, SELENOW, SELL, SELPLG, SEM1, SERF2, SERPINB9, SESN3, SETD7, SFT2D1, SGMS1, SGTB, SH2D2A, SH3BGRL, SH3BGRL3, SH3KBP1, SHISA5, SHKBP1, SHMT2, SIRPG, SIT1, SKA2, SKAP1, SKP1, SLAMF1, SLC12A6, SMAP2, SMC4, SMCHD1, SMS, SNU13, SNX17, SNX3, SOCS1, SOD1, SP100, SP140, SPCS1, SPG21, SPOCK2, SQOR, SQSTM1, SRGN, SRI, SRP14, SSNA1, ST8SIA4, STAM, STAMBPL1, STARD7, STAT1, STING1, STIP1, STK17B, STK4, STMP1, STN1, STX11, STX8, STXBP2, SUB1, SUMO1, SUMO2, SUSD3, SVBP, SYNGR2, TAGAP, TAGLN2, TALDO1, TANK, TAP1, TBC1D4, TBCA, TBCB, TCIRG1, TECR, TENT5C, TEX264, TIAM1, TIFA, TIGIT, TLK1, TMBIM4, TMBIM6, TMC6, TMEM120A, TMEM140, TMEM14A, TMEM14B, TMEM14C, TMEM154, TMEM160, TMEM179B, TMEM205, TMEM219, TMEM230, TMEM256, TMEM258, TMEM35B, TMEM50A, TMEM59, TMSB10, TMSB4X, TMX1, TNFRSF14, TNFRSF18, TNFRSF1B, TNFRSF25, TNFRSF4, TNFRSF9, TNIK, TNIP1, TNIP2, TOX, TOX2, TP53INP1, TPI1, TPM4, TPP1, TPR, TRAF1, TRAF3, TRAF3IP3, TRAPPC1, TRAPPC2L, TRAPPC5, TRAPPC6A, TRIB1, TRIB2, TRIM22, TRIR, TRMT112, TSC22D3, TSPO, TSTD1, TTC39C, TTN, TXN, TXNDC11, TYMP, UBB, UBC, UBE2B, UBE2D2, UBE2D3, UBE2J1, UBE2L6, UBE2N, UBL5, UBXN1, UCP2, UFC1, UFD1, UGP2, UHRF2, UQCR10, UQCR11, UQCRB, UQCRH, UQCRQ, USP12, USP15, UXS1, VAMP5, VAMP8, VIM, VOPP1, VPS28, VSIR, WASHC3, WDR1, WDR83OS, WIPF1, WNK1, YWHAB, YWHAH, YWHAZ, ZBTB32, ZBTB38, ZC2HC1A, ZC3H12D, ZC3H7A, ZNF292, ZNF706, ZNHIT1, ZYX
Column: pnas.2506168123.sd02.xlsx-Supplementary_Table_4_Cluster_B-Unnamed_9

Paper: PMC12849695 (part 1 of 2)
